Paper: PMC4612400
Source: Rummagene, which extracts columns of genes from supplementary tables. Genes are given as human symbols even where the study used another organism, and not in the table's order.

Column: 12885_2015_1703_MOESM4_ESM.docx-1-SRM
Genes (16): GGT1, GSTA3, GSTA5, GSTM1, GSTO1, GSTP1, GSTT1, GSTT2, GSTZ1, LAP3, MGST1, MGST2, MGST3, PGD, RRM2B, SMS

Column: 12885_2015_1703_MOESM4_ESM.docx-1-GPX6
Genes (16): GCLC, GGCT, GPX5, GSR, GSS, GSTA1, GSTA2, GSTA4, GSTK1, GSTM2, GSTM3, GSTM4, GSTM5, RRM1, RRM2, TXNDC12

Column: 12885_2015_1703_MOESM4_ESM.docx-1-IDH2
Genes (15): ANPEP, G6PD, GCLM, GGT5, GGT6, GGT7, GPX1, GPX2, GPX3, GPX4, GPX7, GSTO2, IDH1, ODC1, OPLAH

Column: 12885_2015_1703_MOESM4_ESM.docx-2-MLH3
Genes (7): MLH1, MSH2, POLD1, POLD2, RFC1, RFC2, RFC3

Column: 12885_2015_1703_MOESM4_ESM.docx-2-LIG1
Genes (7): MSH6, PCNA, POLD3, RFC5, RPA1, RPA2, RPA3

Column: 12885_2015_1703_MOESM4_ESM.docx-2-MSH3
Genes (6): EXO1, PMS2, POLD4, RFC4, RPA4, SSBP1
